Paper: PMC13545229
Gene lists read by software from the paper's tables and supplementary files (Rummagene). Names were converted to human gene symbols, whatever the organism studied; row order is not kept.

Column: 41598_2026_63436_MOESM1_ESM.xlsx-S3-gene
Genes (284): MAT2A LY6E APOD TXNIP CSRP1 CSDC2 COL6A3 COX4I2 ASAP1 MAFB RASD1 LDHA KCNAB1 ZFHX3 FXYD6 MSMB ITGA1 MIDN FAM162B ANXA1 TNFRSF12A CSRNP1 GJC1 PDK4 SDF4 S100A10 YBX3 MRPL33 HEXIM1 SNCG SYNM CYGB LMOD1 MTHFD2 PGF THY1 C11orf96 TMEM38B EPAS1 RGS16 ID1 ZFAND5 ANAPC16 PLPP3 DAB2 LTBP4 TESC SFRP4 MYH11 SELENOM FBLN1 ISG15 S100A4 RCAN2 DCN CSDE1 COL5A1 FGFR1 ADAP2 KCNMB1 LGALS3BP GLUL ADISSP WTIP OAT ISYNA1 ADGRF5 LUM CEBPB C1QTNF1 MT1M LITAF SORBS2 ZBTB16 CNN1 CRYAB TM4SF1 BHLHE40 ISLR PPP1CB CHD1 PNRC1 SLC2A3 FILIP1 COL4A1 CD46 CYBRD1 NUDT4 ARPC1A TBC1D1 ID2 IFITM1 IL32 ADRA2A C12orf75 CFD MCL1 GADD45G SFRP2 MMP2 DUSP1 WFDC1 NIBAN1 NID1 SOD3 GJA4 CRIP2 RSL24D1 RBP1 PTGDS TPPP3 RAMP1 EPSTI1 PTP4A3 SERTAD1 LBH PHLDA1 TWSG1 ADAMTS1 NR4A1 THBS1 SBDS LTBP1 C1R SPEG CCNL1 CCDC80 CCDC102B ELOC AMD1 CCND1 EDIL3 COXFA4L2 SLC38A1 APOE MKNK2 FRZB SORT1 ELL2 DNAJB9 TOB2 CYCS PTP4A1 EGR3 TOB1 NR4A2 ACTG2 CAMK2N1 ZFYVE21 HSPB6 BCAM PDGFRB KLF2 ID4 TUBB4B NR4A3 NAMPT CREM FADS3 FHL1 PLXDC1 ODC1 ENAH CAVIN3 FRMD3 NET1 DSTN MYO1B LRRFIP1 CLU NTRK2 MAP3K7CL CTHRC1 CYP1B1 CTSK TIPARP RGS5 MT1X GADD45B MSRB3 FLNA ETS2 MT1E PLN HSPB8 NFIL3 COL8A1 CPEB4 NDRG2 WDR1 CDKN1A MFAP4 LHFPL6 PAG1 CRIP1 IRS2 CPE ITGA8 SEPTIN11 NNMT TSHZ2 PPP1R12B NFIB NR2F1 FOXC1 ARHGDIB ZNF331 ITM2C KDM6B NTRK3 FIBIN VCAN FBLN2 PGM5 PLP2 CCN2 FOSL2 FKBP5 COXFA4 GUCY1A2 NRGN HIGD1B INPP5A CAPZA2 SPARC SLC25A4 IGF1 MCAM MXRA8 CRIM1 LPP PCP4 SBSPON RERGL GNG11 GABARAPL1 SERPINF1 RBPMS2 CKB IGFBP6 HRH2 ACTA2 DACT3 PLTP CLIC4 PHLDA2 ACTN1 PDLIM3 EMP1 DLC1 ENTPD1 TSC22D1 FBN1 KLF4 CCDC3 DMPK AKAP1 FBXO32 LRP1 PCOLCE HOPX NRIP2 SOX4 EPHX1 SPRY1 DEPP1 MRC2 PPP1R12A MXI1 S100A13 UGCG BCL6 BTG2 TRIB1 FAM107B MYLK NREP C1S SEPTIN4 CCDC107 MAFF CAMK2G COL4A2 RARRES2
